Source: Rummagene, which extracts columns of genes from supplementary tables. Genes are given as human symbols even where the study used another organism, and not in the table's order.

Genes (8): ADAM2, BRDT, CAGE1, DDX43, MAGEC1, MAGEC2, SAGE1, SYCP1
Column: CIN2022-8154523.nxml--Unnamed_0
Caption: **Table 2**  Performance metricsCT1CT2CT3CT4CT5CT7CT8CT9CT10CT11CT12CT13CT14CT15

Paper: PMC8979737
